Paper: PMC5527373
Gene lists read by software from the paper's tables and supplementary files (Rummagene). Names were converted to human gene symbols, whatever the organism studied; row order is not kept.

Column: erc-24-427.nxml--Unnamed_1
Caption: a pipeline of stepwise filtering of results from sequencing of the genomes and exomes. **Table 3**  Association between seven heterozygous missense variants in six candidate genes and small intestinal neuroendocrine tumors (SI-NETs)GeneTERTSDHASDHBSDHDMUTYHOGG1
Genes (6): MUTYH, OGG1, SDHA, SDHB, SDHD, TERT
